Paper: PMC12102527
Gene lists read by software from the paper's tables and supplementary files (Rummagene). Names were converted to human gene symbols, whatever the organism studied; row order is not kept.

Column: mmc1.docx-5-Gene
Genes (19): LMNA, MYH7, TNNI3, VCL, SCN5A, TTN, FLNC, DSG2, GLB1, PCSK9, GUSB, SGSH, AGXT, RAF1, GAA, PROC, TNNC1, DES, TNNT2
